Gene lists read by software from the paper's tables and supplementary files (Rummagene). Names were converted to human gene symbols, whatever the organism studied; row order is not kept.

Genes (12): ABCA4, CNNM4, EYS, FLVCR1, MERTK, PCDH15, PRPF31, RP1L1, RPGR, SAG, USH1C, USH2A
Column: v1.xml-Table_4-Gene

Paper: PMC13641202
